Paper: PMC13639280
Gene lists read by software from the paper's tables and supplementary files (Rummagene). Names were converted to human gene symbols, whatever the organism studied; row order is not kept.

Column: v1.xml-TABLE_2-Cancer_type
Genes (39): BNC1 CDKN2A CYP24A1 SEPTIN9 PRIMA1 WIF1 CDX2 RUNX3 KRT20 SDC2 CCNA1 DKK3 PPP1R16B SFRP2 VIM RARB NSD2 KCNJ12 HAND1 PENK PC TFPI2 PCDH10 BMP3 HYCC1 ALX4 GSTP1 SOX21 BCL2 RASSF1 SFRP1 DAPK1 MGMT GC ZNF793 TWIST1 SOCS3 RPRM RASSF2

Column: v1.xml-TABLE_3-Cancer_type
Genes (9): RASSF1 CDH13 HOXA9 SHOX2 CDKN2A MGMT CDH1 CDO1 SOX17

Column: v1.xml-TABLE_4-Cancer_type
Genes (33): ZNF217 PTEN ZNF516 MGMT CDH1 CELF2 MAL FAIM2 CDO1 INTS1 RASSF1 CAPN2 CAV2 PAX1 SIM2 HIC1 EPB41L3 BCAT1 FKBP6 SIM1 GSTP1 RIPPLY3 DAPK1 GYPC GPRIN1 BGLAP BRCA2 SOX1 JAM3 OPCML CDKN2A HOXA9 BRCA1

Column: v1.xml-TABLE_5-Cancer_type
Genes (8): PTGS2 POU4F2 TWIST1 RASSF1 NID2 ONECUT2 SOCS1 PCDH17
